Paper: PMC10524827
Source: Rummagene, which extracts columns of genes from supplementary tables. Genes are given as human symbols even where the study used another organism, and not in the table's order.

Column: v319.xml-Table_1-Gene
Genes (26): APTX, ATM, ATN1, ATXN1, ATXN10, ATXN2, ATXN3, ATXN7, CACNA1A, CYP27A1, FGF14, FMR1, FXN, ITPR1, MTTP, POLG, PPP2R2B, PRKCG, RFC1, SACS, SETX, SPTBN2, STUB1, SYNE1, TBP, TTPA

Column: v319.xml-Table_2-Disorder
Genes (8): ATN1, ATXN1, ATXN3, ATXN7, PPP2R2B, STUB1, TBP, TWNK

Column: v319.xml-Table_2-Gene
Genes (9): ATN1, ATXN1, ATXN2, ATXN3, ATXN7, FMR1, PPP2R2B, STUB1, TBP
